Paper: PMC13770907
Source: Rummagene, which extracts columns of genes from supplementary tables. Genes are given as human symbols even where the study used another organism, and not in the table's order.

Column: v1.xml-TABLE_3-Number
Genes (10): C12orf57, C2, C3, C4A, C5, C6, C7, C9, PLAC8, SUPT20H
